Source: Rummagene, which extracts columns of genes from supplementary tables. Genes are given as human symbols even where the study used another organism, and not in the table's order.

Genes (8): SF1 NLGN1 SYT1 EDN3 CAB39L GRM2 CDH5 CYP1A2
Column: fpsyg-10-00302.nxml--Gene
Caption: CYP1A2, CDH5, SF1, EDN3, SYT1, CAB39L, and NLGN1 were differentially expressed (P < 0.05, **Table 4**)  Relative expression level of eight “seed” genes in hippocampus regionGRM2CYP1A2CDH5SF1EDN3SYT1CAB39LNLGN1

Paper: PMC6403462
